Paper: PMC12805873
Source: Rummagene, which extracts columns of genes from supplementary tables. Genes are given as human symbols even where the study used another organism, and not in the table's order.

Column: ol-31-03-15450.nxml-Table_I-Gene
Genes (5): SGPP1, RAB7A, VASH2, MPC1, TMSB4X
